Paper: PMC12281207
Gene lists read by software from the paper's tables and supplementary files (Rummagene). Names were converted to human gene symbols, whatever the organism studied; row order is not kept.

Column: eh4c00276_si_002.xlsx-Table_S4-Table_S4_Proteins_Altered_for_Figure_5A
Genes (307): A1BG, A2M, A2ML1, ACTA1, ACTB, ACTG1, ACTN4, ACTR2, ACTR3, ADH7, AHCY, AHNAK, AHSG, AKR1B10, ALDH1A1, ALDH3A1, ALDH9A1, ALDOA, AMY2B, ANXA1, ANXA11, ANXA2, ANXA3, ANXA4, ANXA8L1, APOA1, APOH, ARHGDIA, ARHGDIB, ARPC2, ARPC3, ARPC4, ATP5F1A, ATP5F1B, AZGP1, AZU1, B2M, BPI, BPIFA2, BPIFB1, BPIFB2, C3, C6orf58, CA1, CA6, CAMP, CAP1, CAPN1, CAPZA1, CAT, CBR1, CBR3, CCT2, CCT3, CCT6A, CD14, CDA, CDC42, CES2, CFL1, CKMT1B, CLIC1, CLIC3, CLTC, CMPK1, CNFN, CORO1A, COTL1, COX5A, CP, CRABP2, CRNN, CRYAB, CST1, CST2, CST3, CST4, CST5, CSTA, CSTB, CTNNA1, CTSB, CTSG, CYBB, DEFA3, DSC2, DSG1, DSG3, DSP, DSTN, DYNLL1, EEF1B2, EEF1G, EEF2, EIF4A1, ELANE, ENO1, EPS8L1, ERO1A, EVPL, EZR, FABP5, FAM25G, FAM3D, FASN, FCGBP, FCGR3A, FGA, FGB, FLG, FLNA, FOLR1, G6PD, GANAB, GAPDH, GBP6, GCA, GDI2, GLUL, GNB2, GPI, GRN, GSTP1, H1-4, H1-5, H2AC14, H2AC6, H2AZ2, H2BC12, H2BC5, H2BC9, H3C1, H4C16, HBA1, HBB, HBD, HINT1, HMGB1, HMGB2, HNRNPA1, HP, HPX, HRNR, HSP90AA1, HSP90AB1, HSPA5, HSPA8, HSPB1, HTN1, HTN3, IDH1, IDH2, IL36A, IQGAP1, ITGAM, ITGB2, JCHAIN, JUP, KLK1, KLK10, KLK13, KRT6B, KRT76, LCN1, LCN2, LCP1, LDHA, LDHB, LGALS3, LGALS3BP, LGALS7, LGALSL, LPO, LRG1, LTA4H, LTF, LY6D, LYPD3, LYZ, MDH2, MGP, MIF, MMP9, MNDA, MSN, MUC5B, MUC7, MYH14, MYH9, NAMPT, NCCRP1, NDRG1, NPEPPS, ORM1, P4HB, PADI4, PCBP1, PDCD6IP, PDIA3, PEBP1, PFN1, PGAM1, PGK1, PGLYRP1, PGM2, PIGR, PIP, PKM, PKP3, PLTP, PPIA, PPIF, PPL, PPP1CB, PPP2R1A, PRB1, PRDX1, PRDX2, PRDX6, PRR27, PSAP, QSOX1, RAB10, RAB1B, RAC2, RACK1, RAP1B, RHCG, RHOA, RNASE4, RNH1, RPL11, RPL3, RPL4, RPL6, RPL7A, RPLP0, RPS11, RPS18, RPS2, RPS27A, RPS3, RPS4X, RPS6, RPS7, RPTN, S100A10, S100A11, S100A12, S100A14, S100A16, S100A6, S100A7, S100A8, S100A9, SAA1, SCEL, SERPINB1, SERPINB13, SERPINB2, SERPINB3, SERPINB5, SFN, SLC25A5, SLPI, SMR3B, SPINK5, SPRR1A, SPRR2E, STATH, STOM, TACSTD2, TALDO1, TCN1, TECR, TF, TFF3, TGM1, TGM3, TKT, TMPRSS11B, TMPRSS11D, TMPRSS11E, TPI1, TPM3, TUBA1B, TUBA1C, TUBB, TUBB2A, TUBB4B, TUFM, TXN, UQCRC1, VAT1, VCP, VDAC1, VDAC2, VPS4B, VSIG8, VTN, WDR1, WFDC2, YWHAE, YWHAG, YWHAQ, YWHAZ, ZNF185

Column: eh4c00276_si_002.xlsx-Table_S5-Table_S5_Proteins_Altered_for_Figure_5B
Genes (309): A1BG, A2M, A2ML1, ACTA1, ACTB, ACTG1, ACTN4, ACTR2, ACTR3, ADH7, AHCY, AHNAK, AHSG, AKR1B10, ALDH1A1, ALDH3A1, ALDH9A1, ALDOA, AMY2B, ANXA1, ANXA11, ANXA2, ANXA3, ANXA4, ANXA5, ANXA8L1, APOA1, APOH, ARHGDIA, ARHGDIB, ARPC2, ARPC3, ARPC4, ATP5F1A, ATP5F1B, AZGP1, AZU1, B2M, BPI, BPIFA2, BPIFB1, BPIFB2, C3, C6orf58, CA1, CA6, CAMP, CAP1, CAPN1, CAPZA1, CAT, CBR1, CBR3, CCT2, CCT3, CCT6A, CD14, CDA, CDC42, CES2, CFH, CFL1, CKMT1B, CLIC1, CLIC3, CLTC, CMPK1, CNFN, CORO1A, COTL1, COX5A, CP, CRABP2, CRNN, CRYAB, CST1, CST2, CST3, CST4, CST5, CSTA, CSTB, CTNNA1, CTSB, CTSG, CYBB, DEFA3, DSC2, DSG1, DSG3, DSP, DSTN, DYNLL1, EEF1B2, EEF1G, EEF2, EIF4A1, ELANE, ENO1, EPS8L1, ERO1A, EVPL, EZR, FABP5, FAM25G, FAM3D, FASN, FCGBP, FCGR3A, FGA, FGB, FLG, FLNA, G6PD, GANAB, GAPDH, GBP6, GCA, GDI2, GLUL, GNB2, GPI, GRN, GSTP1, H1-4, H1-5, H2AC14, H2AC6, H2AZ2, H2BC12, H2BC5, H2BC9, H3C1, HBA1, HBB, HBD, HINT1, HMGB1, HMGB2, HNRNPA1, HP, HPX, HRNR, HSP90AA1, HSP90AB1, HSPA5, HSPA8, HSPB1, HTN1, HTN3, IDH1, IDH2, IL36A, IQGAP1, ITGAM, ITGB2, IVL, JCHAIN, JUP, KLK1, KLK10, KLK13, KRT6B, KRT76, LCN1, LCN2, LCP1, LDHA, LDHB, LGALS3, LGALS3BP, LGALS7, LGALSL, LPO, LRG1, LTA4H, LTF, LY6D, LYPD3, LYZ, MDH2, MGP, MIF, MMP9, MNDA, MSN, MUC5B, MUC7, MYH9, NAMPT, NCCRP1, NDRG1, NPEPPS, ORM1, P4HB, PADI4, PCBP1, PDCD6IP, PDIA3, PEBP1, PFN1, PGAM1, PGK1, PGLYRP1, PGM2, PIGR, PIP, PKM, PKP3, PLTP, PPIA, PPIF, PPL, PPP1CB, PPP2R1A, PRB1, PRB4, PRDX1, PRDX2, PRDX6, PRR27, PSAP, QSOX1, RAB10, RAB1B, RAC2, RACK1, RAP1B, RHCG, RHOA, RNASE4, RNH1, RPL11, RPL3, RPL4, RPL6, RPL7A, RPLP0, RPS11, RPS12, RPS18, RPS2, RPS27A, RPS3, RPS4X, RPS6, RPS7, RPTN, S100A10, S100A11, S100A12, S100A14, S100A16, S100A6, S100A7, S100A8, S100A9, SCEL, SCGB1A1, SERPINB1, SERPINB13, SERPINB2, SERPINB3, SERPINB5, SFN, SLC25A5, SLPI, SMR3B, SPINK5, SPRR1A, SPRR2E, STATH, STOM, TACSTD2, TALDO1, TCN1, TECR, TF, TFF3, TGM1, TGM3, TKT, TMPRSS11B, TMPRSS11D, TMPRSS11E, TPI1, TPM3, TUBA1B, TUBA1C, TUBB, TUBB2A, TUBB4B, TUFM, TXN, UQCRC1, VAT1, VCP, VDAC1, VDAC2, VPS4B, VSIG8, VTN, WDR1, WFDC2, YWHAE, YWHAG, YWHAQ, YWHAZ, ZNF185

Column: eh4c00276_si_002.xlsx-Table_S6-Table_S6_Proteins_Altered_for_Figure_5C
Genes (287): A1BG, A2M, A2ML1, ACTA1, ACTB, ACTG1, ACTN4, ACTR2, ACTR3, ADH7, AHCY, AHNAK, AHSG, AKR1A1, AKR1B10, ALDH1A1, ALDH3A1, ALDH9A1, ALDOA, AMY2B, ANXA1, ANXA11, ANXA2, ANXA3, ANXA4, ANXA8L1, APOA1, ARHGDIB, ARPC2, ARPC4, ATP5F1A, ATP5F1B, AZGP1, AZU1, B2M, BPIFA2, BPIFB1, BPIFB2, C3, C6orf58, CA6, CAMP, CAPN1, CAPZA1, CAT, CBR1, CBR3, CCT2, CCT3, CCT5, CCT6A, CD14, CDA, CDC42, CES2, CFL1, CKMT1B, CLIC1, CLIC3, CLTC, CNFN, CORO1A, COTL1, COX5A, CP, CPNE3, CRABP2, CRIP1, CRNN, CRYAB, CST1, CST2, CST3, CST4, CST5, CSTA, CSTB, CTNNA1, CTSB, CTSG, CTSZ, CYBB, DEFA3, DSC2, DSG1, DSG3, DSP, DSTN, DYNLL1, EEF1B2, EEF1G, EEF2, EIF4A1, ELANE, ENO1, EPS8L1, ERO1A, EVPL, EZR, FABP5, FAM25G, FAM3D, FASN, FCGBP, FCGR3A, FGA, FGB, FLG, FOLR1, G6PD, GANAB, GAPDH, GBP6, GCA, GDI2, GLUL, GNB2, GPI, GRN, GSTP1, H1-4, H1-5, H2AC14, H2AC6, H2AZ2, H2BC12, H2BC5, H2BC9, H3C1, HBA1, HBB, HINT1, HP, HPX, HSP90AA1, HSP90AB1, HSPA5, HSPA8, HSPB1, HTN1, HTN3, IDH1, IDH2, IL36A, IQGAP1, ITGAM, JCHAIN, JUP, KLK1, KLK10, KLK13, KRT6B, KRT76, LCN1, LCN2, LCP1, LDHA, LGALS3, LGALS3BP, LGALS7, LPO, LRG1, LTA4H, LTF, LY6D, LYPD3, LYZ, MDH2, MGP, MIF, MMP9, MNDA, MSN, MUC5B, MUC7, MYH14, MYH9, NAMPT, NCCRP1, NDRG1, NPEPPS, ORM1, P4HB, PADI4, PCBP1, PDCD6IP, PDIA3, PEBP1, PFN1, PGAM1, PGK1, PGLYRP1, PGM2, PIGR, PIP, PKM, PKP3, PLTP, PPIA, PPIF, PPL, PPP1CB, PPP2R1A, PRB1, PRDX1, PRDX2, PRDX6, PRR27, PSAP, QSOX1, RAB10, RAB1B, RAC2, RACK1, RHCG, RHOA, RNASE4, RNH1, RPL11, RPL26, RPL3, RPL4, RPL6, RPLP0, RPS11, RPS18, RPS2, RPS27A, RPS3, RPS4X, RPS6, RPS7, S100A10, S100A12, S100A14, S100A16, S100A6, S100A7, S100A8, S100A9, SAA1, SCEL, SERPINB1, SERPINB13, SERPINB2, SERPINB3, SERPINB5, SFN, SLC25A5, SLPI, SMR3B, SPINK5, STATH, STOM, TACSTD2, TALDO1, TCN1, TECR, TF, TFF3, TGM1, TGM3, TKT, TMPRSS11B, TMPRSS11D, TMPRSS11E, TPI1, TPM3, TUBA1B, TUBA1C, TUBB, TUBB2A, TUBB4B, TUFM, TXN, UQCRC1, VAT1, VCP, VDAC1, VDAC2, VPS4B, WDR1, YWHAE, YWHAG, YWHAQ, YWHAZ, ZNF185

Column: eh4c00276_si_002.xlsx-Table_S7-Table_S7_Proteins_Altered_for_Figure_5D
Genes (316): A1BG, A2M, A2ML1, ACTA1, ACTB, ACTG1, ACTN4, ACTR2, ACTR3, ADH7, AHCY, AHNAK, AHSG, AKR1B10, AKR1C2, ALDH1A1, ALDH2, ALDH3A1, ALDH9A1, ALDOA, AMY2B, ANXA1, ANXA11, ANXA2, ANXA3, ANXA4, ANXA8L1, APOA1, APOH, ARHGDIA, ARHGDIB, ARPC2, ARPC3, ARPC4, ATP5F1A, ATP5F1B, AZGP1, AZU1, B2M, BPIFA2, BPIFB1, BPIFB2, C3, C6orf58, CA1, CA6, CAMP, CAP1, CAPN1, CAPZA1, CAT, CBR1, CBR3, CCT2, CCT3, CCT5, CCT6A, CD14, CDA, CES2, CFH, CFL1, CKMT1B, CLIC1, CLIC3, CLTC, CMPK1, CNFN, CORO1A, COTL1, COX5A, CP, CRABP2, CRNN, CRYAB, CST1, CST2, CST3, CST4, CST5, CSTA, CSTB, CTNNA1, CTSB, CTSG, CTSZ, CYBB, DEFA3, DSC2, DSG1, DSG3, DSP, DSTN, DYNLL1, EEF1B2, EEF1G, EEF2, EIF4A1, ELANE, ENO1, EPS8L1, ERO1A, EVPL, EZR, FABP5, FAM25G, FAM3D, FASN, FCGBP, FGA, FGB, FLG, FLNA, FOLR1, G6PD, GANAB, GAPDH, GBP6, GCA, GDI2, GLUL, GNB2, GPI, GRN, GSTP1, H1-0, H1-4, H1-5, H2AC14, H2AC6, H2AZ2, H2BC12, H2BC5, H2BC9, H3C1, HBA1, HBB, HBD, HINT1, HMGB1, HMGB2, HNRNPA1, HP, HPX, HRNR, HSD17B4, HSP90AA1, HSP90AB1, HSPA5, HSPA8, HSPB1, HTN1, HTN3, IDH1, IDH2, IL36A, IQGAP1, ITGAM, JCHAIN, JUP, KLK1, KLK10, KLK13, KRT6B, KRT76, LCN1, LCN2, LCP1, LDHA, LDHB, LGALS3, LGALS3BP, LGALS7, LGALSL, LPO, LRG1, LTA4H, LTF, LY6D, LYPD3, LYZ, MDH2, MGP, MIF, MMP9, MNDA, MSN, MUC5B, MUC7, MYH14, MYH9, NAMPT, NCCRP1, NDRG1, NPEPPS, ORM1, P4HB, PADI4, PCBP1, PDCD6IP, PDIA3, PEBP1, PFN1, PGAM1, PGK1, PGLYRP1, PGM2, PIGR, PIP, PKM, PKP3, PLTP, PPIA, PPIF, PPL, PPP1CB, PPP2R1A, PRB1, PRB4, PRDX1, PRDX2, PRDX6, PRR27, PSAP, PTGR1, QSOX1, RAB10, RAB1B, RAC2, RACK1, RHCG, RHOA, RNASE4, RNH1, RPL11, RPL22, RPL26, RPL3, RPL34, RPL35A, RPL4, RPL6, RPL7A, RPLP0, RPS11, RPS12, RPS18, RPS19, RPS2, RPS20, RPS27A, RPS3, RPS4X, RPS6, RPS7, RPTN, S100A10, S100A11, S100A12, S100A14, S100A16, S100A6, S100A7, S100A8, S100A9, SAA1, SCEL, SERPINB1, SERPINB13, SERPINB2, SERPINB3, SERPINB5, SFN, SLC25A5, SLPI, SMR3B, SPINK5, SPRR1A, SPRR2E, STATH, STOM, TACSTD2, TALDO1, TCN1, TECR, TF, TFF3, TGM1, TGM3, TKT, TMPRSS11B, TMPRSS11D, TMPRSS11E, TPI1, TPM3, TUBA1B, TUBA1C, TUBB, TUBB2A, TUBB4B, TUFM, TXN, UQCRC1, VAT1, VCP, VDAC1, VDAC2, VPS4B, VSIG8, WDR1, WFDC2, YWHAE, YWHAG, YWHAQ, YWHAZ, ZNF185

Column: eh4c00276_si_002.xlsx-Table_S8-Table_S8_Proteins_Altered_for_Figure_5E
Genes (308): A1BG, A2M, A2ML1, ACTA1, ACTB, ACTG1, ACTN4, ACTR2, ACTR3, ADH7, AHCY, AHNAK, AHSG, AKR1A1, AKR1B10, ALDH1A1, ALDH3A1, ALDH9A1, ALDOA, AMY2B, ANXA1, ANXA11, ANXA2, ANXA3, ANXA4, ANXA8L1, APOA1, APOH, ARHGDIA, ARHGDIB, ARPC2, ARPC3, ARPC4, ATP5F1A, ATP5F1B, AZGP1, AZU1, B2M, BPI, BPIFA2, BPIFB1, BPIFB2, C3, C6orf58, CA1, CA6, CAMP, CAP1, CAPN1, CAPZA1, CAT, CBR1, CBR3, CCT2, CCT3, CCT6A, CCT8, CD14, CDA, CDC42, CES2, CFL1, CKMT1B, CLIC1, CLIC3, CLTC, CNFN, CORO1A, COTL1, COX5A, CP, CPNE3, CRABP2, CRNN, CRYAB, CST1, CST2, CST3, CST4, CST5, CSTA, CSTB, CTNNA1, CTSB, CTSG, CYBB, DEFA3, DHRS1, DSC2, DSG1, DSG3, DSP, DSTN, DYNLL1, EEF1B2, EEF1G, EEF2, EIF4A1, ELANE, ENO1, EPS8L1, ERO1A, EVPL, EZR, FABP5, FAM25G, FAM3D, FASN, FCGBP, FCGR3A, FGA, FGB, FLG, FLNA, G6PD, GANAB, GAPDH, GBP6, GCA, GDI2, GLUL, GNB2, GPI, GRN, GSTP1, H1-4, H1-5, H2AC14, H2AC6, H2AZ2, H2BC12, H2BC5, H2BC9, H3C1, HBA1, HBB, HINT1, HK3, HMGB1, HMGB2, HNRNPA1, HP, HPX, HRNR, HSP90AA1, HSP90AB1, HSPA5, HSPA8, HSPB1, HTN1, HTN3, IDH1, IDH2, IL36A, IQGAP1, ITGAM, ITGB2, IVL, JCHAIN, JUP, KLK1, KLK10, KLK13, KRT6B, KRT76, LCN1, LCN2, LCP1, LDHA, LDHB, LGALS3, LGALS3BP, LGALS7, LPO, LRG1, LTA4H, LTF, LY6D, LYPD3, LYZ, MDH2, MGP, MIF, MMP9, MNDA, MSN, MUC5B, MUC7, MYH9, NAMPT, NCCRP1, NDRG1, NPEPPS, ORM1, P4HB, PADI4, PCBP1, PDCD6IP, PDIA3, PEBP1, PFN1, PGAM1, PGK1, PGLYRP1, PGM2, PIGR, PIP, PKM, PKP3, PLTP, PPIA, PPIF, PPL, PPP1CB, PPP2R1A, PRB1, PRDX1, PRDX2, PRDX6, PRR27, PSAP, QSOX1, RAB10, RAB1B, RAC1, RAC2, RACK1, RAP1B, RHCG, RHOA, RNASE4, RNH1, RPL11, RPL3, RPL4, RPL6, RPLP0, RPS11, RPS18, RPS2, RPS27A, RPS3, RPS4X, RPS6, RPS7, RPTN, S100A10, S100A11, S100A12, S100A14, S100A16, S100A6, S100A7, S100A8, S100A9, SAA1, SCEL, SERPINB1, SERPINB13, SERPINB2, SERPINB3, SERPINB5, SFN, SLC25A5, SLPI, SMR3B, SPINK5, SPRR1A, SPRR2E, STATH, STOM, TACSTD2, TALDO1, TCN1, TECR, TF, TFF3, TGM1, TGM3, TKT, TMPRSS11B, TMPRSS11D, TMPRSS11E, TPI1, TPM3, TPPP3, TUBA1B, TUBA1C, TUBB, TUBB2A, TUBB4B, TUFM, TXN, UQCRC1, VAT1, VCP, VDAC1, VDAC2, VPS4B, VSIG8, VTN, WDR1, WFDC2, YWHAE, YWHAG, YWHAQ, YWHAZ, ZNF185

Column: eh4c00276_si_002.xlsx-Table_S14-Unnamed_6
Genes (14): APOA1, G6PD, GNB2, GPI, IL36A, LCP1, LTA4H, MMP9, NCCRP1, RAC2, RPL11, RPL7A, S100A6, SPINK5

Column: eh4c00276_si_002.xlsx-Table_S17-Unnamed_6
Genes (12): ALDH1A1, ANXA3, B2M, CAT, CORO1A, CTSB, CTSG, DSC2, H1-4, LRG1, MYH9, S100A12
